Source: Rummagene, which extracts columns of genes from supplementary tables. Genes are given as human symbols even where the study used another organism, and not in the table's order.

Genes (356): AAK1 ABCC3 ABHD5 ACAA1 ACADVL ACIN1 ACTR2 ADAR ADGRF1 ADM AFF4 AHI1 AHNAK AHR AKAP9 AMD1 ANKLE2 ANKRD11 ANKRD12 ANKRD13D APOL1 ARGLU1 ARID1A ARID1B ARID4B ASH1L ATF4 ATRX ATXN7L3B BBX BCAS1 BCLAF1 BDP1 BICDL2 BOD1L1 BPTF BRD2 BRD4 BRWD1 BTG1 BTG2 C1orf35 CAPS CCAR1 CCDC12 CCND1 CCNL1 CCNL2 CCT2 CDC37 CDK12 CDKN1C CEBPB CHCHD7 CHD2 CHD3 CHD4 CHD6 CHD9 CHMP4A CITED2 CLK1 CLU CMYA5 COQ7 CROT CSKMT CSNK2A1 CTNNB1 CTNND1 CTTN DAZAP1 DAZAP2 DDIT4 DDX18 DDX21 DDX24 DDX39B DDX3X DDX46 DDX6 DHRS2 DHX36 DNAJA4 DNM2 DPP7 DSP DST DUS1L DYNC1H1 DYNC1I2 EGR1 EIF4A2 EIF4G2 EIF5 EIF5B ELF3 EPC1 EPHB6 EPS8 EPS8L2 ERBB2 EWSR1 EXOC7 FAM133B FAM50A FAT1 FLNB FOS FOSB FOSL2 FOXA1 FOXP1 FOXQ1 FUS GADD45B GATA3 GCC2 GGNBP2 GLUL GNAS GNL3 GOLGA2 GOLGA4 GOLGA8A GOLGB1 GON4L H1-0 H1-10 H1-2 H2AC11 H2AC6 H2BC15 H3-3B H4C3 HERPUD1 HES1 HEXIM1 HNRNPA2B1 HNRNPAB HNRNPH1 HNRNPU HOOK2 HSP90AA1 HSPA1B HSPA8 HSPB1 HSPH1 ID2 ID4 IER2 IER3 IER5 IER5L IFRD1 IGF2 ILF3 INTS6 IRF1 IRF3 IRF9 JUN JUNB JUND KDM2A KDM5A KLF4 KMT2A KMT2E KPNA4 KTN1 LAMA5 LARP1 LRATD1 LTBR LUC7L LUC7L3 MAFB MAML2 MAPK10 MAST4 MAT2A MCL1 MDM2 MDM4 MECOM METAP2 MIDN MPHOSPH8 MT-ATP6 MT-ATP8 MT-CO1 MT-CO2 MT-CO3 MT-CYB MT-ND1 MT-ND2 MT-ND3 MT-ND4 MT-ND4L MT-ND5 MT-ND6 MYLIP MYO6 N4BP2L2 NCOR1 NDRG1 NECTIN4 NEMF NET1 NFKBIZ NIPBL NKTR NOC2L NSD3 NSUN6 NUDT4 NUFIP2 NUMA1 ODF2L OFD1 OGA OGT OTUB1 OXR1 PABPC4 PBRM1 PFKL PHF14 PHIP PIK3R3 PLCG2 PLEC PLK2 PLXNB2 PMAIP1 PNISR PNN PNPLA2 POLR2A POLR2J3 PPFIBP2 PPP1R10 PPP1R15A PPP1R35 PRMT2 PRP4K PRPF38B PRRC2C PTBP1 PTK2 RALGAPA2 RAP2B RASD1 RBBP6 RBM39 RBM5 RBM6 RBMX REL RERE RHOB RND3 RNF19A RNF213 RNPS1 RRBP1 RSF1 RSRC2 RSRP1 RUNX1 RYK SAT1 SCAF11 SEC31A SF1 SF3B1 SFPQ SGK1 SH3GLB2 SIRT7 SLC20A1 SLC25A36 SLC2A1 SLC38A2 SLK SMARCC1 SMG1 SNRNP70 SOD2 SON SOX4 SPAG9 SPEN SPG7 SPSB3 SPTAN1 SRRM1 SRRM2 SRSF10 SRSF5 SRSF6 SRSF7 SSH3 STAT3 STX16 SYF2 SYNE2 SYTL1 TAF1D TAF7 TANC2 TBX3 TCF25 TGIF1 TGOLN2 TLE4 TMEM107 TMEM259 TNFAIP2 TNRC6B TOB1 TOR1AIP2 TPI1 TPR TRA2A TRA2B TRAF4 TRIM28 TSPYL2 TTC3 U2SURP UBE2S USP34 VASP VEGFA WDR45B WDR74 XAF1 XBP1 XPO1 YME1L1 YTHDC1 ZFAND5 ZFP36L1 ZFP36L2 ZFTRAF1 ZKSCAN1 ZMYM2 ZMYND8 ZNF207 ZNF217 ZNF292 ZNF638 ZNF91 ZRANB2
Column: mmc3.xlsx-Sheet1-C1_Hypoxia_MAFB

Genes (392): ACTG1 ACTN4 ADIRF AGR2 AHR AKAP12 ANGPTL4 ANKRD36C APLP2 APOL1 APRT ARF1 ARL6IP4 ASXL1 ATAD5 ATP5F1D ATP5F1E ATP5IF1 ATP5ME ATP5MF ATP5MG ATP5MJ ATP5PF ATRX AURKAIP1 B4GALNT4 BBLN BCAP31 BHMT BICDL2 BPTF BTF3 C19orf33 C19orf53 CALR CAPS CCT2 CD63 CD74 CD9 CDC42EP5 CEBPB CENPF CENPX CFL1 CHCHD2 CHCHD7 CHD6 CHD7 CHMP4B CLDN3 CLDN4 CLIC1 CNOT2 COL7A1 COMMD6 COX4I1 COX5B COX6A1 COX6B1 COX6C COX7A2 COX7B COX7C COXFA4 CPM CPSF6 CRH CSNK1G2 CST3 CSTB CTSD CXADR CYB5A CYBA CYP4F8 DBI DSTN DTX4 DYNLL1 EDF1 EEF1B2 EEF1D EEF1G EFHD2 EIF2S2 EIF6 ELOB EMP2 ENO1 EVPL EZR FAM162A FASN FAU FBLN1 FGFR3 FRS2 FTH1 FXYD3 GADD45GIP1 GAPDH GCLC GDF15 GNL3 GNS GOLGA8A GOLGB1 GON4L GPX2 GPX4 GRN GSTP1 H2AC11 H2BC9 H3-3A H3-3B H4C3 HEBP2 HES1 HES4 HINT1 HLA-C HLA-DRB1 HM13 HMGN1 HMGN2 HNRNPA1 HNRNPA3 HNRNPAB HOPX HSP90B1 IDH1 IER3 IFI27 IFITM3 IGF2 IGFBP7 ILF3 ISG15 JPT1 JUND KLF4 KLF6 KLK2 KRT18 KRT20 KRT7 KRT8 KRTCAP2 LEMD3 LGALS3BP LIMCH1 LPCAT1 LY6D LYZ MAFB MARCKS MARCKSL1 MDK MDM2 MESP1 MGST1 MICOS10 MIF MYCL MYL12A MYL12B MYL6 MZT2B NACA NDRG1 NDUFA1 NDUFA13 NDUFB10 NDUFB7 NDUFS5 NDUFS6 NECTIN4 NEFM NME2 NOP53 NRARP NRIP1 NUCLEOLIN OAZ1 OST4 P4HB PABPC1 PCDH10 PDCD5 PEBP1 PET100 PFDN5 PFN1 PGK1 PHGR1 PIEZO1 PIK3R3 PLXNB1 PNCK POLR2L POU3F1 PPARG PPDPF PPIA PPIB PPP1R15A PPP1R15B PRDX1 PRRC2C PSAP PSMA7 PTGR1 PTMA RAB3IP RABL6 RACK1 RALBP1 RALGAPA2 RAP2B RARRES1 RASSF3 RASSF7 RBM39 REX1BD RHOV RNF19A ROMO1 RPL10 RPL10A RPL11 RPL12 RPL13 RPL13A RPL14 RPL15 RPL17 RPL18 RPL18A RPL19 RPL21 RPL22 RPL23 RPL23A RPL24 RPL26 RPL27 RPL27A RPL28 RPL29 RPL3 RPL30 RPL31 RPL32 RPL34 RPL35 RPL35A RPL36 RPL36A RPL36AL RPL37 RPL37A RPL38 RPL39 RPL41 RPL5 RPL6 RPL7 RPL7A RPL8 RPL9 RPLP0 RPLP1 RPLP2 RPS10 RPS11 RPS12 RPS13 RPS14 RPS15 RPS15A RPS16 RPS17 RPS18 RPS19 RPS2 RPS20 RPS21 RPS23 RPS24 RPS25 RPS27 RPS27A RPS28 RPS29 RPS3 RPS3A RPS4X RPS5 RPS6 RPS7 RPS8 RPS9 RPSA RRBP1 S100A10 S100A11 S100A2 S100A4 S100A6 S100A8 S100A9 SCAND1 SCNN1A SEC61G SELENOH SEM1 SERBP1 SERF2 SH3BGRL3 SLC25A6 SLC26A2 SLC6A8 SMCHD1 SMIM22 SNCG SNRPD2 SNRPE SNRPF SOCS1 SOD1 SOX4 SPAG9 SPEN SPINT1 SPINT2 SREBF1 SRP14 SRSF10 SSR4 SUMO2 TAGLN2 TANC2 TBC1D30 TBX2 TBX3 TCEAL9 TCF25 TCIM TFF1 TIPARP TMA7 TMEM238 TMEM258 TMSB10 TOMM7 TPM3 TPM4 TPR TPT1 TRAF4 TRAPPC5 TRIM28 TRIM31 TRIR TSPO TUBA1B TXN TXNDC17 U2SURP UBA52 UBALD2 UBL5 UPK1A UPK2 UQCR10 UQCR11 UQCRB UQCRH UQCRQ VEGFA VMP1 YBX1 YEATS4 YWHAB YWHAZ ZNF292 ZNF66 ZNF706 ZNF737 ZNF91
Column: mmc3.xlsx-Sheet1-Unnamed_1

Genes (43): ADM AQP3 CCDC80 CMYA5 COG4 DDIT4 DYNC1H1 ERN2 FAM53C GALM HSP90AA1 HSPH1 ID2 ID3 KCNB1 KRT5 LMTK1 MILR1 MRNIP MT-ATP6 MT-CO2 MT-CO3 MT-CYB MT-ND1 MT-ND3 MT-ND4 MT-ND6 MT1X MTO1 NUPR1 POLG2 POLR2A RIC3 RNASEH2A SECISBP2 SERPINH1 SHROOM1 SLC4A11 SYT8 TCF7 TNNI2 TRIM72 TSHZ2
Column: mmc3.xlsx-Sheet1-Unnamed_2

Genes (350): A2M ADIRF AGR2 AKR1C3 ALKBH7 ANP32B ANXA2 AP2S1 APLP2 APRT ARL6IP4 ARL6IP5 ARPC2 ARPC3 ATOX1 ATP5F1C ATP5F1D ATP5F1E ATP5IF1 ATP5MC3 ATP5MF ATP5MG ATP5PF ATP5PO ATP6V0E1 ATP6V1G1 ATRAID AURKAIP1 B2M BAG1 BBLN BEX3 BST2 BTBD16 C11orf96 C1QBP CAPS CCND1 CCNI CCT2 CD46 CD59 CD63 CD74 CD81 CD9 CDC42EP5 CHCHD10 CHCHD2 CLIC1 CLTA CLU COMMD6 COMT COPE COX4I1 COX6A1 COX7A2 COX7B COX8A COXFA4 CST3 CTSD CTSE CTSH CTSL CXADR CXCL14 CYBA DAD1 DBI DDX21 DHRS3 DPP7 DSTN DYNLL1 EDF1 EEF1A1 EEF1B2 EEF1D EEF1G EFHD2 EID1 EIF1 EIF3D EIF3E EIF3F EMP2 ENO1 ERP29 ETFB EZR FABP4 FABP5 FABP6 FAM162A FAU FHL2 FIS1 FTH1 FXYD3 GADD45A GALNT1 GAPDH GDF15 GNG10 GNS GPX2 GPX4 GRN GSTM3 GSTP1 GUK1 H4C3 HINT1 HLA-A HLA-B HLA-C HLA-DRA HLA-DRB1 HLA-E HNRNPA1 HNRNPA3 HPGD HSP90AB1 HSP90B1 HSPA5 IER3 IFI27 IFI6 IFITM10 IGF2 IGFBP2 IGFBP7 ISG15 ITGB1 ITM2B KDELR1 KIF5B KLF2 KLF6 KRT13 KRT17 KRT18 KRT19 KRT5 KRT7 LAMTOR4 LDHB LGALS1 LIMA1 LRPAP1 LRRC75A LSM7 LY6D LY6E LYPD3 MDK MDM2 MGST1 MICOS13 MORF4L1 MRPS26 MTDH MTPN MYDGF MYL12A MYL12B MYL6 MZT2B NAA38 NACA NDUFA11 NDUFA13 NDUFB10 NDUFB2 NDUFB5 NDUFB7 NDUFS8 NDUFV2 NEDD8 NME2 NOP53 NPM1 NUCLEOLIN OAZ1 ODC1 PARK7 PDIA6 PERP PFDN5 PGLS PHB1 PHPT1 PKM POLR1D POLR2L PPA1 PPDPF PPIA PPIB PPP1R14B PRDX2 PRDX5 PRELID1 PRXL2A PSMA7 PSMB1 PSME2 PTGES3 PTGR1 PYCARD RAB13 RAB14 RAB25 RABAC1 RACK1 REX1BD RNASEH2C RNASET2 ROMO1 RPL10 RPL10A RPL11 RPL12 RPL13 RPL13A RPL14 RPL15 RPL17 RPL18 RPL18A RPL19 RPL21 RPL22 RPL23 RPL24 RPL26 RPL27 RPL27A RPL28 RPL29 RPL3 RPL30 RPL34 RPL35 RPL35A RPL36 RPL36AL RPL37A RPL41 RPL5 RPL6 RPL7 RPL7A RPL8 RPL9 RPLP0 RPS10 RPS12 RPS13 RPS14 RPS15 RPS15A RPS18 RPS19 RPS2 RPS21 RPS23 RPS24 RPS25 RPS26 RPS27 RPS27A RPS29 RPS3 RPS3A RPS4X RPS4Y1 RPS5 RPS6 RPS7 RPS8 RPS9 RPSA S100A11 S100A2 S100A4 S100A6 S100P SARAF SBDS SCAND1 SCCPDH SELENOH SEPTIN7 SET SLC14A1 SLC25A3 SLC25A5 SLC25A6 SLC2A1 SMDT1 SNRPD2 SNX3 SPARCL1 SPCS1 SPCS2 SPP1 SRP14 SRSF9 SSBP1 SSR4 ST13 SYPL1 SYT8 SYTL1 TESC TFF1 TIMM13 TIPARP TMEM14C TMEM219 TMEM238 TMEM59 TNFAIP2 TNNT3 TOMM20 TOMM7 TSPO TUBB4B TUFM TXN TXNDC17 UBA52 UBXN1 UPK2 UQCR10 UQCR11 UQCRH VDAC1 VDAC2 VIM VSIG2 WDR83OS XRCC5 YBX1 YWHAB YWHAE YWHAZ
Column: mmc3.xlsx-Sheet1-Unnamed_4

Genes (48): ADM CCDC80 COQ7 CSKMT DDIT4 DUSP1 FAM53C FOXP1 GALM HILPDA HNRNPH1 HSP90AA1 HSPA1B HSPA6 HSPH1 ID2 ID3 INTS6 MILR1 MT-ATP6 MT-CO1 MT-CO2 MT-CO3 MT-CYB MT-ND1 MT-ND2 MT-ND3 MT-ND4 MT-ND5 MT1X MTO1 PLCG2 POLG2 POLR2A POLR2J3 RBM6 RIC3 RND3 RPS16 S100A7 S100A8 SAMD4B SAT1 SERPINH1 TCF7 TOP2B WDR74 WSB1
Column: mmc3.xlsx-Sheet1-Unnamed_5

Genes (218): ADIRF AKR1C3 ANXA10 ANXA11 APLP2 APOL1 AQP3 ARL6IP5 ARPC2 ATP5F1D ATP5F1E ATP6V1G1 ATRAID B2M BNIP3L BST2 BTBD16 BTG2 C11orf96 CAPS CAST CCND1 CCT8 CD59 CD74 CD81 CDC42EP5 CFH CHCHD10 CIB1 CITED4 CLCA4 CLDN4 CLU COMT CST3 CTSD CTSE CTSH CTSL CTSS CXADR CYBA DHRS2 DHRS3 DPP7 DYNLL1 EDF1 EEF1A1 EEF1B2 EGLN3 EIF1 EIF3M EIF4A1 EMP2 ERP29 ETFB ETHE1 EZR FABP4 FABP5 FABP6 FAM3B FDFT1 FHL2 FIS1 FOS FOXQ1 FXYD3 GADD45B GALNT1 GDF15 GPR15LG GRN GSTM3 H4C3 HACD3 HES1 HLA-A HLA-B HLA-C HLA-DQB1 HLA-DRA HLA-DRB1 HLA-DRB5 HLA-E HPGD HSD17B2 HSP90B1 HSPA5 IER2 IER3 IFI27 IFITM10 IMPDH2 IRF2 ITM2B JUNB JUND KLF2 KLF6 KRT13 KRT17 KRT19 KRT5 LAD1 LGALS1 LGALS3BP LIMA1 LRPAP1 LY6E LYPD3 MANF MDM2 MGST1 MPG NDUFA13 NDUFB10 NECTIN1 NME2 NME3 NOP53 NPM1 NR2F6 NUCLEOLIN OAZ1 OVOL1 PGLS PHLDA2 PHPT1 PLD3 PLP2 PPA1 PPDPF PPIC PRDX5 PROM2 PRXL2A PSMA7 PSMB8 PSMB9 PTGR1 PYCARD RABAC1 RACK1 RBCK1 REEP5 RHOB RNASET2 RPL10 RPL10A RPL12 RPL13A RPL17 RPL18 RPL19 RPL23 RPL26 RPL27 RPL28 RPL36 RPL6 RPL7A RPLP0 RPS15 RPS19 RPS2 RPS21 RPS23 RPS25 RPS26 RPS4Y1 RPS5 RPS6 RPS9 RPSA S100A4 S100A6 S100P SACK1A SAMD9 SARAF SCCPDH SLC14A1 SLC2A1 SMIM22 SNCG SOD1 SPCS1 SYPL1 SYT8 SYTL1 TFF1 TIMP3 TIPARP TMBIM6 TMEM141 TMEM219 TMEM35B TMEM59 TMPRSS4 TNFAIP2 TNNI2 TRIM31 TSPO TUBB4B TUSC3 TXNDC17 TXNIP UBA52 UFL1 UPK2 VEGFA VKORC1 VSIG2 WDR83OS XRCC5 ZNF626
Column: mmc3.xlsx-Sheet1-Unnamed_7

Genes (144): ABCC5 ABLIM1 ACTB ACTN4 ANKRD10 APH1A ARF1 ARGLU1 B4GALT4 BASP1 BTF3 C19orf33 CAPN2 CCT5 CDC37 CDKN2A CEBPD CKB CNIH4 CRH CSNK1E CSRP2 DAP DBNDD2 DEK DMKN DNAJB1 DNMT1 DYNLT3 E2F3 ECH1 EDN1 EIF3K ENAH EPCAM FTL GSTA1 H1-0 H1-10 H3-3A HMGCS1 HMGN2 HNRNPL HSPA1A HSPA1B HSPA6 HSPH1 ID3 ID4 IGFBP3 ILF3 IRS2 JPT1 KRT6A LAPTM4A LCP1 MAL2 MARCKSL1 MMP10 MRPL4 MRPS12 MT-ATP6 MT-CO1 MT-CO2 MT-CO3 MT-CYB MT-ND1 MT-ND2 MT-ND3 MT-ND4 MT1E MT1X MT2A NCBP2 NDUFS6 NFKBIB NGLY1 PAIP1 PARP1 PDXK PET100 PLA2G2A PLTP POLR2H POLR2J3 PRDX1 PRKCSH PRMT2 PSMD8 PTTG1IP RAB11B RAB34 RANBP1 RNASE1 RPL37 RPL39L RPS16 RPS28 S100A10 S100A7 S100A8 S100A9 SAMD4B SAT1 SELENOP SEMA5A SERPINB1 SERPINB6 SERPINH1 SLPI SLX9 SMARCA4 SOCS3 SOX4 SPATC1L SPINT2 SPRR1B SRP9 SRSF2 STMN1 SUB1 SUMO2 SUMO3 SUPT5H TARS1 TBCB TBL1XR1 TIMM50 TM4SF1 TMSB10 TOP2B TRA2B TRAF4 TRAPPC5 TUBA1B TUBB UBL5 VMP1 WFDC2 WSB1 YIF1B YWHAH ZFP36 ZNF358
Column: mmc3.xlsx-Sheet1-Unnamed_8

Genes (190): ABHD2 ADH1C ADIRF AGPAT2 AKAP9 AKR1C2 AKR1C3 ANKRD12 APLP2 ARPC3 ATP5F1E ATP5ME ATP5MF ATP5PF BHMT BST2 BTG1 CAPG CAPS CD36 CFD CHD6 CIB1 CISD3 CLDN3 CLU COMT COX6A1 COX7C CPM CST1 CXADR CYB5A CYP4F12 CYP4F8 DBI DHRS2 DSTN DYNLRB1 EHF EIF1 ELOB EMP2 ETFB EZR FABP4 FBP1 FMO5 FOS FOSB GADD45B GDF15 GDPD3 GNAS GNS GRN GSTM3 H1-2 H1-4 H4C3 HBB HLA-DRB1 HMGB2 HMGCS2 HP1BP3 HPGD IFI27 IGF2 IGFBP4 ISG15 KLK2 KRT18 KRT20 LGALS1 LGALS4 LIMA1 LIMCH1 LTN1 LYZ MAP4 MB MDM2 MESP1 MICOS13 MLEC MMP28 MRPL41 MT-ATP8 MT-ND2 MT-ND3 MT-ND4L MT-ND5 NDUFA1 NDUFA13 NDUFB2 NDUFC1 NDUFC2 NDUFS5 NDUFV2 NEDD4L NFIB NICOL1 NOP53 NRIP1 ONECUT2 PABPC1 PDK4 PEBP1 PEX11A PHGR1 PHPT1 PIEZO1 PLCG2 PLIN5 PLPP1 PNRC2 PPDPF PSCA PTGR1 PTN RALBP1 RARRES1 REX1BD ROCK1 ROMO1 RPL13A RPL19 RPL23 RPL27 RPL27A RPL28 RPL31 RPL34 RPL36 RPL36A RPL6 RPLP0 RPLP2 RPS20 RPS21 RPS27 RPS29 RPS4Y1 RPS6 S100A10 S100A4 S100A6 SCUBE2 SEM1 SGK1 SLC26A2 SMCHD1 SMIM22 SNCG SNRPD2 SNRPF SOD1 SPINK1 SRSF9 STEAP1 STEAP2 SULT1E1 TAC3 TCEA3 TCEAL9 TF TFF1 TMA7 TMEM141 TMEM238 TOB1 TOP2A TRIM31 TSPAN8 TTR TXNIP UBA52 UGT2B15 UPK1A UPK2 UPK3A UQCRQ WASHC1 YPEL3 ZMYND8 ZNF486 ZNF626 ZNF66 ZNF91 ZNHIT1
Column: mmc3.xlsx-Sheet1-Unnamed_10

Genes (297): ADIRF AGR2 AKR1C2 AKR1C3 ANXA10 ANXA2 AP2S1 APOL1 AQP3 ARL6IP1 ARL6IP5 ARPC1B ARPC2 ASPM ATP5F1E ATP5MF ATP5PF ATP6V1F ATRAID AURKA AURKB B2M BCAS1 BCL7C BIRC5 BLVRB BNIP3L BST2 BTBD16 BTG2 BUB3 CALM3 CAPS CAST CCNB1 CCNB2 CCND1 CCT8 CD2AP CD59 CD74 CD81 CDC20 CDC42EP5 CDK1 CDKN1A CDKN3 CENPE CENPF CENPW CEP44 CFH CHCHD2 CIB1 CKAP2 CKS1B CKS2 CLCA4 CLU COMT COPS6 CST3 CTSD CTSE CTSH CTSL CXADR DCTN3 DDRGK1 DHRS2 DHRS3 DLGAP5 DPP7 DTYMK DYNLL1 EEF1B2 EGLN3 EGR1 EID1 EIF1 EIF4A1 ELOB EMP2 ETFB ETHE1 EZR FABP4 FABP5 FABP6 FAM111A FAM3B FDFT1 FIS1 FOS FOSB FOXQ1 FXYD3 FXYD5 GADD45B GALNT1 GAPDH GDF15 GMFG GNAS GPR15LG GRN GSTM3 GSTO1 H1-2 H1-3 H1-5 H2AX H2AZ1 H4C3 HES1 HLA-A HLA-B HLA-C HLA-DMA HLA-DPA1 HLA-DQB1 HLA-DRA HLA-DRB1 HLA-DRB5 HLA-E HMGB2 HMGCS2 HMMR HOXB3 HP1BP3 HPGD HSD17B2 HSPA8 HSPB1 IER2 IER3 IFI27 IFI27L2 IFI6 IFITM3 IGF2 IGFBP4 IRF1 JUNB JUND KIF20B KIF5B KLF2 KLF6 KNL1 KPNA2 KRT13 KRT17 KRT18 KRT19 KRT5 LAD1 LGALS1 LGALS3BP LIMA1 LIMS1 LSM4 LSP1 LY6E LYPD3 LYZ MAD2L1 MKI67 MRPL41 MT-ATP8 MT-CO3 MT-ND1 MT-ND3 MT-ND4L MT-ND5 MZT2A MZT2B NAA38 NCAPG NDC80 NDUFA2 NDUFB10 NDUFB3 NDUFC1 NDUFS8 NDUFV2 NICOL1 NME2 NME3 NUCKS1 NUSAP1 OAZ1 PCBD1 PCLAF PCM1 PGLS PHGR1 PHLDA2 PHPT1 PLAAT4 PLP2 POLD4 PPDPF PPIB PRC1 PROM2 PRXL2A PSMA7 PSMB8 PSMB9 PSME1 PSME2 PTMS PTTG1 PYCARD RABAC1 RARRES1 RBCK1 RDX RHOB RND3 ROMO1 RPA3 RPL10 RPL13A RPL19 RPL23 RPL28 RPL31 RPLP0 RPS15 RPS19 RPS2 RPS21 RPS4Y1 RPS9 RRM2 S100A11 S100A2 S100A4 S100A6 S100A9 S100P SAMD9 SEM1 SGK1 SGO2 SH2D4A SKAP2 SLC2A1 SMC4 SMIM19 SMIM22 SNCG SNRPB SNRPD2 SOD1 SORL1 SPC25 SPINK1 SSBP1 SYPL1 SYT8 TAPBP TFF1 TIMP1 TIMP3 TINAGL1 TMBIM6 TMEM256 TMEM35B TMPO TMPRSS4 TNFAIP2 TOB1 TOP2A TPX2 TRIM31 TUBA1B TUBB4B TUSC3 TXNIP TYMP TYMS UBA52 UBB UBE2C UBE2L6 UBE2S UBE2T VDAC3 VKORC1 WASHC3 YPEL3 ZDHHC12 ZNF626 ZNHIT1
Column: mmc3.xlsx-Sheet1-Unnamed_13

Genes (191): AAK1 ABCC3 ACADVL ADGRF1 AFF4 AHI1 AKAP13 AKAP9 ANKRD11 ANKRD12 ANKRD13D ARGLU1 ARID1B ARID4B ASH1L ATRX BAZ2B BICDL2 BOD1L1 BPTF BRD2 BRD4 BRD9 BRWD1 CCAR1 CCND1 CCNL2 CDK12 CHD2 CHD3 CHD9 CLK1 CLN3 CMYA5 CROT CTNND1 CTTN DDX46 DNM2 DST DYNC1H1 EIF2AK2 EPS8L2 ERBB2 ERN2 ESF1 ESRP2 EXOC7 FAM13A FAT1 FLNB FNBP4 FUS GGA1 GOLGA4 GOLGB1 GON4L GPBP1 GSTK1 H2AC6 HNRNPH1 HOOK2 HP1BP3 ICA1 KDM2A KDM5A KMT2A KMT2E KTN1 LLGL2 LUC7L LUC7L3 MBNL1 MDM4 MECOM MINDY2 MT-ATP6 MT-ATP8 MT-CO1 MT-CO2 MT-CO3 MT-CYB MT-ND1 MT-ND2 MT-ND3 MT-ND4 MT-ND4L MT-ND5 MT-ND6 MYCBP2 MYO6 NCOR1 NEMF NFAT5 NFATC2IP NFKBIZ NIPBL NKTR NME3 NPEPPS NSUN6 NUMA1 ODF2L OFD1 OGA OGT OXR1 PABPC4 PARP14 PGGHG PHF14 PHIP PKN2 PLCG2 PLEC PLXNB2 PNISR PNN PNPLA2 POLR2J3 PPFIBP2 PPIG PPP1R10 PPP1R35 PRP4K PRRC2C PSCA RAD50 RALGAPA2 RASSF7 RBBP6 RBM25 RBM5 RBM6 RERE RNF213 RRBP1 RSF1 RSRP1 RUNX1 SAT1 SCAF11 SCPEP1 SETD5 SF3B1 SH3GLB2 SHROOM1 SIRT7 SLC38A2 SLC4A11 SLK SLTM SMCHD1 SMG1 SNRNP200 SNRNP70 SON SPEN SPG7 SRRM1 SRRM2 SRSF10 SRSF11 SSH3 STAT3 STX16 SYNE2 SYTL1 TAF1D TCF25 THOC2 TLE4 TMEM259 TNFAIP2 TNRC6B TRAK1 TTC3 TUG1 U2SURP USP34 WSB1 XAF1 YPEL3 YTHDC1 ZFP36L2 ZKSCAN1 ZMYM2 ZMYND8 ZNF292 ZNF638 ZRANB2
Column: mmc3.xlsx-Sheet1-C6_RNAsplicing_MT-ND1

Genes (573): AAK1 ABHD12 ABHD2 ACOX1 ACTB ACTG1 ADH1C ADIRF AGPAT2 AGR2 AHNAK AKAP12 ALDH7A1 ANAPC11 ANKRD11 ANKRD12 ANKRD36C ANP32B ANXA11 ANXA2 AP2S1 APLP2 APRT ARGLU1 ARHGAP29 ARPC3 ASH1L ATF3 ATOX1 ATP1A1 ATP5F1D ATP5F1E ATP5IF1 ATP5MC1 ATP5MC2 ATP5MC3 ATP5ME ATP5MF ATP5MG ATP5PD ATP5PF ATP5PO ATP6V0B ATP6V1G1 ATRX AURKAIP1 BBLN BCAP31 BCLAF1 BEX3 BHMT BLOC1S1 BRI3 BTF3 C19orf33 C19orf53 CALM3 CALR CAND1 CANX CAPG CAST CBX3 CCDC14 CCNI CCNL1 CCT2 CCT3 CCT8 CD36 CD46 CD63 CD74 CD81 CD9 CDC42 CDKN2A CEMIP2 CENPF CENPX CFL1 CHCHD2 CHD6 CHMP1B CHPT1 CIB1 CLDN3 CLDN4 CLIC1 CLTA CLTC CNPY2 COL7A1 COMMD6 COX17 COX4I1 COX5B COX6A1 COX6B1 COX6C COX7A2 COX7B COX7C COX8A COXFA4 CPM CPSF6 CRABP2 CST1 CSTB CTSD CXADR CYB5A CYBA CYP4F8 DAP DBI DDT DDX5 DEK DIAPH2 DSTN DYNLL1 DYNLRB1 EDF1 EEF1A1 EEF1B2 EEF1D EEF1G EEF2 EFHD2 EHF EHMT1 EIF1 EIF2S2 EIF4G1 ELOB EMP2 ENO1 ENOSF1 ENY2 EPB41 ERP29 ETFB EVPL EZR FABP4 FABP5 FAM107B FARP1 FAT1 FAU FBLN1 FBP1 FLNA FOS FOSB FTH1 FTL FXYD3 GADD45GIP1 GAPDH GATA2 GCLC GNAS GNB2 GNG5 GOLGA2 GOLGA8A GOLGA8B GOLGB1 GRN GSN GSTP1 GTF2I H2AJ H2AZ1 H2AZ2 H3-3A H3-3B HBB HEBP2 HELLS HES4 HINT1 HLA-DRA HLA-DRB1 HM13 HMGB1 HMGB2 HMGCS1 HMGCS2 HMGN1 HMGN2 HNRNPA1 HNRNPA2B1 HNRNPA3 HNRNPC HNRNPD HNRNPDL HNRNPH3 HNRNPK HNRNPR HP1BP3 HSBP1 HSP90AB1 HSP90B1 HSPA5 HSPD1 IGFBP7 ITCH ITGB1 ITPR2 JTB JUND KHDRBS1 KLF2 KLF4 KLF6 KLK2 KRT13 KRT17 KRT18 KRT20 KRT8 KRTCAP2 LAMTOR4 LFNG LGALS1 LGALS3 LGALS4 LIMCH1 LMNA LPCAT1 LSM3 LTN1 LYZ MACF1 MAOA MAP4 MARCKSL1 MBTPS1 MCCC2 MDK MDM2 MESP1 MGST1 MGST3 MICOS10 MIF MLEC MORF4L2 MRPL51 MRPL57 MRPS21 MTDH MYH9 MYL12A MYL12B MYL6 MZT2B NACA NAP1L1 NASP NDUFA1 NDUFA11 NDUFA13 NDUFAF8 NDUFB10 NDUFB2 NDUFB4 NDUFB7 NDUFC2 NDUFS5 NDUFS6 NDUFV2 NEDD4L NELFCD NFIB NFKBIA NME2 NONO NOP53 NPM1 NQO1 NR4A1 NRIP1 NSD2 NUCKS1 NUCLEOLIN OAZ1 OST4 P4HB PA2G4 PABPC1 PAPSS1 PARK7 PAWR PAXBP1 PAXX PCBP2 PCDH10 PCLO PCNA PDIA3 PDK4 PEBP1 PEX11A PFDN2 PFDN5 PFN1 PGRMC1 PHGR1 PHPT1 PIEZO1 PLBD1 PNCK POLR2L POMP PPDPF PPHLN1 PPIA PPIB PPP1R14B PPP2R2B PRDX1 PRDX2 PRDX5 PRKDC PRRC2B PSAP PSMA2 PSMA7 PSMB1 PSMB3 PSMB4 PSMD4 PTBP3 PTGES3 PTGR1 PTMA PTPRM RABL6 RAC1 RACK1 RALBP1 RALGAPA2 RALY RAN RANBP1 RARRES1 RBBP4 RBM17 RBM39 RBM8A RDX REX1BD RNMT ROCK1 ROMO1 RPL10 RPL10A RPL11 RPL12 RPL13 RPL13A RPL14 RPL15 RPL17 RPL18 RPL18A RPL19 RPL21 RPL22 RPL23 RPL23A RPL24 RPL26 RPL27 RPL27A RPL28 RPL29 RPL3 RPL30 RPL31 RPL32 RPL34 RPL35 RPL35A RPL36 RPL36A RPL36AL RPL37 RPL37A RPL38 RPL39 RPL4 RPL41 RPL5 RPL6 RPL7 RPL7A RPL8 RPL9 RPLP0 RPLP1 RPLP2 RPN1 RPN2 RPS10 RPS11 RPS12 RPS13 RPS14 RPS15 RPS15A RPS16 RPS17 RPS18 RPS19 RPS2 RPS20 RPS21 RPS23 RPS24 RPS25 RPS26 RPS27 RPS27A RPS28 RPS29 RPS3 RPS3A RPS4X RPS5 RPS6 RPS7 RPS8 RPS9 RPSA RTN4 S100A10 S100A11 S100A2 S100A4 S100A6 S100A9 S100P SCAND1 SCNN1A SCNN1G SCUBE2 SDC4 SEC61B SEC61G SELENOH SEM1 SEMA5A SEPTIN7 SERBP1 SERF2 SERINC3 SET SETX SH3BGRL3 SIRAL2 SKIL SLC14A1 SLC20A1 SLC25A3 SLC25A5 SLC26A2 SLC6A8 SMC5 SMCHD1 SMIM22 SNRPB SNRPD1 SNRPD2 SNRPF SNRPG SOD1 SOX4 SPAG9 SPCS2 SPG7 SPINK1 SPINT2 SPTAN1 SRI SRP14 SRSF1 SRSF10 SRSF2 SRSF9 SSR2 SSR4 STEAP2 STMN1 SUB1 SULT1E1 SUMO2 SYT8 TAC3 TAGLN2 TALDO1 TANC2 TAX1BP1 TBCA TBX2 TCEAL9 TCF25 TFF1 TGIF1 TMA7 TMBIM6 TMEM160 TMEM238 TMEM258 TMEM59 TMPO TMSB10 TMSB4X TOMM7 TOP1 TPM3 TPM4 TPR TPT1 TRAF4 TRAPPC5 TRIM28 TRIM31 TRIR TSPO TSTD1 TTN TUBA1B TUBB TUBB4B TXN TXNDC17 UBA52 UBALD2 UBB UBL5 UFC1 UGT2B15 UPK1A UPK2 UPK3A UQCR10 UQCR11 UQCRB UQCRH UQCRQ VAMP8 VAPA VEGFA VIM VMP1 VPS13A VSIG10 WEE1 YBX1 YWHAB YWHAE YWHAZ ZFHX3 ZNF207 ZNF486 ZNF66 ZNF737
Column: mmc3.xlsx-Sheet1-Unnamed_16

Genes (41): ADGRG1 APOBR CCDC80 CCND1 CEP44 CLN3 CMYA5 ERN2 ESRP2 GSDMB GSTM3 GSTM4 HLA-B IFI44L KCP KIF12 KTN1 LEAP2 MT-ATP6 MT-CO1 MT-CO3 MT-ND1 MT-ND2 MT-ND3 MT-ND4 MT-ND6 MX1 N4BP1 NPIPB15 NUPR1 PAX8 PGGHG PLCG2 RND3 RNF213 SH2B1 SHROOM1 SLC4A11 STRA6 TNFAIP2 XAF1
Column: mmc3.xlsx-Sheet1-Unnamed_17

Genes (204): AHI1 AKR1C2 AKR1C3 ANGPTL4 ANKRD12 ANKRD37 ANKRD65 APOL1 APOL4 ASS1 ATF3 ATP5F1E ATP5ME ATP5MF ATP6V1F BCAS1 BCLAF1 BLVRB BPIFB1 BST2 BTG2 C12orf75 CAPS CBFA2T2 CCNL1 CCT2 CD74 CDC42EP5 CDK5RAP1 CDKN1A CHD6 CLIC3 CLU CNOT2 COMT COXFA4L2 CP CPM CRH CST3 CTSD CXCL10 CXCL17 CYP1A1 DHRS2 DUSP6 DYNLRB1 E2F1 EGLN3 EGR1 EIF1 ELF3 ELOB EMP2 FAM107B FAM13A FCRLB FOS FOSB FOXQ1 FRS2 GADD45B GDF15 GNAS GNS GPR15LG GRN GSTM3 H1-2 H1-4 H4C3 HCAR3 HES1 HEXIM1 HILPDA HLA-DQA1 HLA-DQB1 HLA-DRA HLA-DRB1 HMGCS2 HSPB1 HSPB8 ID1 IER2 IER3 IER5 IER5L IFI27 IFITM1 IFITM3 IGF2 IGFBP4 ISG15 JUN JUNB JUND KDM5B KLF2 KLF4 KRT10 KRT13 KRT17 KRT19 LGALS1 LGALS3BP LRATD1 LXN LYPD3 LYZ MAFB MDM2 MESP1 MGAT1 MIF MRPL27 MT-ATP6 MT-ATP8 MT-CYB MT-ND1 MT-ND2 MT-ND3 MT-ND4 MT-ND4L MT-ND5 NCOA7 NDRG1 NDUFA1 NDUFA3 NDUFC1 NEDD9 NICOL1 NUDT4 P4HA1 PHGR1 PHLDA2 PLA2G2F POLR2L PPDPF PPP1R15A PTN PYCARD RAB3IP RALBP1 RAP2B RARRES1 RASSF3 RBM39 RDX RGS16 RHOB RNF223 ROMO1 RPL13A RPL19 RPL23 RPL31 RPL36 RPL37A RPL6 RPLP0 RPLP2 RPS19 RPS21 RPS29 RPS4Y1 RPS6 S100A4 S100A9 SCAND1 SEM1 SERTAD1 SGK1 SLC2A1 SLC6A8 SMCHD1 SMIM19 SMIM22 SNCG SPCS1 SPP1 TBX2 TCIM TFF1 TFF3 TIMP1 TINAGL1 TINCR TIPARP TMA7 TMBIM1 TNFAIP3 TOB1 TRIB1 TRIM31 TWIST1 TXNIP UBC VDAC3 VEGFA VWA1 YEATS4 ZNF217 ZNF626 ZNF703
Column: mmc3.xlsx-Sheet1-Unnamed_19

Genes (311): ACBD3 ACOX1 ACTB ACTG1 ACTN4 ADAM10 AKR1A1 ALCAM ANXA1 AP1M2 AP2M1 APH1A ARF1 ARF4 ARF6 ARHGAP42 ARHGDIB ARHGEF28 ARPC5 ATP5F1B ATP5PO B4GALT4 BASP1 BEX3 BRK1 BTF3 BTF3L4 C19orf33 CALM2 CANX CAPN2 CARHSP1 CCNI CCT5 CD47 CD55 CD9 CDC37 CDK12 CFL1 CHCHD10 CHPT1 CKB CLDN7 CLPTM1L CLTA CLTC CNBP CNIH4 COMMD6 CRABP2 CRCT1 CSNK1E CSRP2 CUTA CXCL3 CYCS DBNDD2 DCUN1D5 DDX17 DDX5 DEK DMKN DNAJB11 DNAJC15 DUSP5 DYNLT3 E2F3 EBPL ECH1 EDN1 EI24 EIF3G EIF3K EIF3L EIF4A2 ELAVL1 ELOF1 ENAH ENC1 ERBB2 EVPL FAM3D FBLIM1 FN1 GABARAP GALNT12 H3-3A HDGF HEXB HINT1 HMGA1 HMGCR HMGCS1 HMGN1 HNRNPL HPGD HSPA1A ID4 IFT20 IGFBP2 IGFBP3 IGFL1 IL1RN ILF2 ILF3 INSR ITM2B ITPRIPL2 JARID2 JPT1 KDELR2 KEAP1 KIF5C KLHDC2 KLHDC7B LAMP1 LAMTOR1 LAPTM4A LAPTM4B LBR LCP1 LGALS9 LIPH LPP LTA4H LY6K LYPD6B LYPLA1 LYPLA2 MAGED1 MAL MAL2 MAN1A1 MAP1LC3A MARCKSL1 MBOAT1 MCUR1 MDH2 MDK METRNL MGST3 MIEN1 MRPL38 MRPL4 MRPS12 MRPS21 MRPS6 MT1E MT1X MUC1 MXRA7 NAALADL2 NCBP2 NDUFB9 NDUFS6 NFKBIB NGLY1 NKD2 NPC2 NQO1 NUPR1 PAIP1 PARP1 PDIA6 PDLIM1 PDXK PDZK1IP1 PFKL PFN1 PHGDH PIN1 PLA2G2A PLEKHJ1 POLDIP2 POLR2H PPP1CA PPP1R14B PRDX1 PRDX4 PRKCSH PRKDC PRMT2 PSMB2 PSMB5 PSMD2 PSMD7 PSMD8 PTGES PTGES3 PTGS2 PTTG1IP PUF60 RAB11B RAB25 RAB32 RAB34 RAN RANBP1 RBX1 RCAN1 RCN1 RHOA RNF144B RPL15 RPL21 RPL3 RPL35A RPL39L RPL5 RPS16 RPS28 RPS3 RTN3 S100A10 SAMD4B SCNN1B SDCBP SDCCAG8 SDF2 SELENOP SEMA5A SERPINB1 SERPINB2 SERPINB6 SERPINH1 SINHCAF SLC37A1 SLC44A2 SLC9A2 SLC9A4 SLPI SLX9 SMAGP SMARCA4 SMARCB1 SMCO4 SMIM5 SMS SNU13 SNX2 SNX31 SORBS2 SORD SPATC1L SPCS2 SPINT1 SPINT2 SPTBN1 SRI SRP72 SRP9 SRSF2 SSR2 SSR3 ST13 STK24 STMN1 STRAP STXBP2 SUB1 SUMO2 SUMO3 SUPT5H TACSTD2 TARS1 TAX1BP3 TBCB TBL1XR1 TIMM50 TM4SF1 TM9SF2 TMED1 TMEM123 TMEM147 TMEM97 TMEM98 TMSB4X TNFAIP1 TNFRSF1A TOP2B TPM1 TRAF4 TRAM1 TSPAN13 TSPAN6 TUBA1C TUBB TXN2 UBE2C UBE2E2 UBE2G2 UNC119 UQCRC2 VAMP5 VDAC1 VGLL4 VMP1 WFDC2 WSB1 WWTR1 XRCC6 YIF1B YIPF2 YWHAB YWHAH ZDHHC13 ZNF358 ZNF562 ZNF875 ZNRF1
Column: mmc3.xlsx-Sheet1-Unnamed_20

Genes (628): ABCC3 ABHD5 ACADVL ACIN1 ACOX1 ACTB ADM AFF4 AGO2 AHNAK AHR AKAP13 AKAP9 AMD1 AMIGO2 ANKLE2 ANKRD12 ANKRD37 ANXA1 ANXA2 AQP3 ARAP2 ARF4 ARFGEF1 ARGLU1 ARHGAP5 ARHGEF12 ARID1B ARID4B ARIH1 ARL14 ARL4A ARL4C ARL5B ARL6IP1 ASXL1 ATF3 ATF4 ATF7IP2 ATP13A3 ATP1A1 ATP1B3 ATP2A2 ATP6V0C ATXN7L3B AZIN1 BAG1 BAG5 BAIAP2 BAZ2B BCL10 BCLAF1 BDP1 BHLHE40 BLCAP BMP2 BOD1L1 BPGM BRAF BRD2 BRD4 BTBD7 BTG1 BTG2 BZW1 C11orf96 C6orf62 CALM1 CALM2 CAND1 CAPN8 CCDC12 CCDC88A CCN1 CCNK CCNL1 CCNL2 CD44 CD46 CD55 CDC42 CDK13 CDKN1A CDKN1C CDKN2AIP CDV3 CEBPB CEBPD CEMIP2 CEP350 CHD2 CHD3 CHD4 CHD9 CHMP1B CHORDC1 CITED2 CITED4 CKS2 CLDN4 CLIP1 CLK1 COBLL1 COL4A5 COQ7 CREBRF CROT CSNK1A1 CSNK1E CSRNP1 CTNNB1 CWC25 CYCS CYP24A1 CYP3A5 CYSTM1 DAZAP2 DDIT3 DDIT4 DDX17 DDX21 DDX24 DDX3X DDX3Y DDX5 DDX6 DEPP1 DGKH DHX36 DLC1 DNAJA1 DNAJA4 DNAJB1 DNAJB6 DNM1L DNTTIP2 DST DUSP1 DUSP2 DUSP4 DUSP5 DUSP6 DYNC1H1 EDN1 EGR1 EHF EIF1 EIF1B EIF4A1 EIF4A2 EIF4A3 EIF4E EIF4G2 EIF5 ELF3 ELL2 EML4 EMP1 EP300 EPC1 EPHA2 EPS8 ERRFI1 ETF1 ETNK1 ETS2 EWSR1 EZR F11R FABP4 FAM107B FAM120AOS FAM133B FAM13A FAM177A1 FAM53C FAT1 FGFR3 FLNA FNBP4 FNDC3B FNIP1 FOS FOSB FOSL2 FOXC1 FOXP1 FOXQ1 FSCN1 FUS G3BP2 GABARAPL1 GADD45A GADD45B GATA3 GCC2 GCLC GDF15 GGNBP2 GLS GLUL GNAI3 GNAS GOLGA8A GOLGA8B GOLGB1 GPBP1 GPRC5A GPS2 GTF2B GTF2I H1-10 H2AX H2AZ1 H3-3B HBP1 HERPUD1 HES1 HES4 HEXIM1 HMGCS1 HNRNPA0 HNRNPA2B1 HNRNPAB HNRNPC HNRNPDL HNRNPH1 HNRNPH3 HNRNPL HNRNPU HOXB3 HSD17B2 HSP90AA1 HSP90AB1 HSPA1A HSPA1B HSPA2 HSPA5 HSPA8 HSPA9 HSPD1 HSPH1 ID1 ID2 ID3 ID4 IDI1 IDS IER2 IER3 IER5 IER5L IFRD1 IL18 IL1A INPP4B INTS6 IP6K2 IQGAP1 IRF1 IRF2BP2 IRF6 IRS2 IST1 ITGA3 ITGA6 ITGAV IVNS1ABP JMJD1C JOSD1 JUN JUNB JUND JUP KANSL1 KAT6B KDM2A KDM5B KDM6B KHDC4 KLF10 KLF2 KLF3 KLF4 KLF5 KLF6 KLHL24 KMT2A KMT2E KPNA4 KRT17 LAMB3 LCOR LENG8 LIMA1 LMNA LMO7 LMTK1 LONP2 LRATD1 LRRFIP1 LUC7L LUZP1 MACF1 MAFF MAFG MAFK MAML2 MAP1LC3B MAP2K3 MAP3K2 MAP3K8 MAPK10 MAPK6 MARCKS MARK3 MAST4 MAT2A MBP MCL1 MDM4 MIDN MKNK2 MNT MPRIP MRNIP MRPL18 MRPS6 MT-ATP6 MT-ATP8 MT-CO1 MT-CO2 MT-CO3 MT-CYB MT-ND1 MT-ND2 MT-ND3 MT-ND4 MT-ND4L MT-ND5 MYC MYLIP MYOF N4BP2L2 NABP1 NAMPT NASP NBEAL1 NCOA7 NCOR1 NDFIP2 NDRG1 NEDD4L NEDD9 NET1 NFAT5 NFE2L2 NFIA NFKBIA NFKBIZ NKTR NPEPPS NR4A1 NR4A2 NSUN6 NUCLEOLIN NUFIP2 NXF1 ODC1 ODF2L OFD1 OGT OVOL1 OXR1 OXSR1 PABPC4 PABPN1 PAFAH1B1 PAPOLA PATJ PAWR PCBP2 PCF11 PCM1 PER1 PEX13 PFKFB3 PHIP PHLDA1 PHLDA2 PIM1 PIM3 PLEC PLK2 PLK3 PMAIP1 PMEPA1 PNISR PNN PNPLA2 PNPLA8 PNRC1 PNRC2 POLG2 POLR2A POLR2J3 POM121 PPFIBP1 PPM1N PPP1CB PPP1R10 PPP1R15A PPP1R15B PPP2R2A PPP4R1 PPP4R3A PRDM2 PRKCA PRP4K PRPF38B PRRC2B PRRC2C PSME4 PTBP1 PTBP3 PTGS2 PTK2 PTMA PTMS PTP4A2 PTPRK PUM1 PURA PWWP3A RAB11FIP1 RAB21 RAB7A RAP1B RAP2B RASD1 RASSF6 RBBP6 RBM25 RBM39 RBM4 RBM5 RBM6 RBMS1 RBMX RCAN3 REL RERE REV1 RGS12 RHOB RHOBTB3 RIOK3 RIPK4 RND3 RNF168 RNF19A RNF223 RNMT RNPS1 RPL22L1 RSRC2 RSRP1 RTN4 RUNX1 RYBP S100A2 S100P SAFB2 SARAF SAT1 SBDS SCAF11 SEC31A SECISBP2 SELENOK SELENOW SEMA4A SERPINE1 SERPINH1 SERTAD1 SF1 SF3B1 SFPQ SHH SIRT1 SKIL SKP1 SLC14A1 SLC19A2 SLC20A1 SLC25A36 SLC2A1 SLC38A2 SLC3A2 SLC5A3 SLC9A1 SMAD3 SMAD7 SMARCC2 SMC5 SMCHD1 SMG1 SMURF2 SOCS1 SOCS3 SOD2 SORL1 SOWAHC SP100 SPAG9 SPATS2L SPOCD1 SPTAN1 SPTBN1 SQSTM1 SREK1 SRRM1 SRRM2 SRSF1 SRSF10 SRSF2 SRSF3 SRSF4 SRSF5 SRSF6 SRSF7 STAT3 STK17A STK17B STON2 SYNCRIP TACC1 TAF1D TAF7 TCF7 TCP1 TENT5A TES TFRC TGIF1 THBS1 TINAGL1 TIPARP TJP1 TLE4 TMEM107 TMEM165 TMEM87A TMPRSS4 TNFAIP2 TNFAIP3 TNFRSF10B TNFRSF12A TNS4 TOB1 TOB2 TOP1 TOR1AIP2 TPM4 TRA2A TRA2B TRAF4 TRIB1 TRMT112 TSC22D1 TSC22D2 TSC22D3 TSPYL2 TTC19 TUBA1C TUBA4A TUBB4B TUG1 TUT4 UBB UBC UBE2B UBE2D1 UBE2D3 UBE2H UBE2S UBL3 UGCG USP16 USP34 USP53 VAMP2 VAPA VASP VCL VMP1 VPS13A VPS13C VPS37B VPS4B WAC WEE1 WSB1 WTAP YBX3 YME1L1 YOD1 YPEL5 YTHDC1 YWHAZ ZBTB43 ZBTB7A ZC3H12A ZFAND5 ZFC3H1 ZFP36 ZFP36L1 ZFP36L2 ZKSCAN1 ZMYM2 ZNF207 ZNF217 ZNF292 ZNF326 ZNF331 ZNF440 ZNF644 ZSWIM6
Column: mmc3.xlsx-Sheet1-C8_Oxidativestress_KLF6

Genes (343): ACOX1 ACTB ACTG1 AGO2 AMIGO2 AMOTL2 ANKRD12 ANKRD36C ANXA1 ANXA2 APLP2 AQP3 ARAP2 ARF4 ARFGEF1 ARG2 ARGLU1 ARHGAP5 ARIH1 ARL14 ARL4A ARL4C ARL5B ASXL1 ATF3 ATF4 ATP13A3 ATP6V0C ATP6V1G1 BAG1 BBLN BCLAF1 BDP1 BHLHE40 BICD1 BMP2 BPGM BRAF BTBD7 BTF3 BTNL9 BZW1 C11orf96 CAPN8 CCDC88A CCL20 CCN1 CCNL1 CD46 CD55 CD59 CD63 CD69 CD81 CD9 CHCHD2 CHD2 CHKA CITED4 CLIP1 CSNK1A1 CSRNP1 CST3 CXCL2 CXCL8 CYB5D1 CYBA CYP24A1 CYP3A5 CYSTM1 DAPP1 DDX3Y DENND2C DGKH DNAJB6 DNM1L DNTTIP2 DST DSTN DUSP2 DUSP5 DUSP6 EDF1 EDN1 EGR1 EGR3 EHF EIF1 EIF5 ELL2 EMP1 EPC1 EPHA2 ERRFI1 ETF1 ETS2 EZR FABP4 FAM107B FAM133B FAT1 FAU FLNA FNIP2 FOS FOSB FOSL1 FOXO3 FRY FTH1 GADD45A GADD45B GDA GDF15 GLS GOLGA8A GOLGB1 GPBP1 GPRC5A GPX4 GSTM3 GSTP1 GTPBP4 H2AZ1 H3-3A H3-3B HES1 HES4 HLA-C HNRNPA1 HNRNPA3 HNRNPC HNRNPD HNRNPDL HNRNPH3 HNRNPK HOMER1 HSPA1A HSPA2 HSPA5 IER3 IGFBP2 IL18 IL1A INO80 IRF1 ITGAV ITGB1 JMJD1C JPT1 JUN JUND KDM6B KLF10 KLF2 KLF4 KLF6 KPNA4 KRT17 KRT18 KRT7 LAMA3 LAMB3 LGALS1 LGALS3 LMNA LMO7 LRRFIP1 MACF1 MAFG MAFK MAP1LC3B MAP2K3 MAP3K8 MAPK6 MARCKS MARCKSL1 MDM2 MORF4L2 MRC2 MRPS6 MYADM MYC MYL12B NACA NAMPT NCOA7 NDFIP2 NEDD4L NEDD9 NET1 NFAT5 NFE2L2 NFKB1 NFKBIA NME2 NPIPB5 NPM1 NR4A1 NUCLEOLIN OAZ1 ODC1 OXSR1 PAWR PELI1 PEX13 PFKFB3 PFN1 PHLDA1 PHLDA2 PIM1 PIM3 PMEPA1 PNPLA8 PNRC2 PPFIBP1 PPIA PPP1CB PPP1R15A PPP1R15B PRDX5 PTBP3 PTGR1 PTGS2 PTMA PTMS RAB7A RAP1B RASEF RASSF6 RBM22 RCAN3 REL RGS12 RHOA RHOB RHOBTB3 RIOK3 RIPK4 RNF19A RNF223 RNMT RPL10 RPL30 RPL7A RPS12 RPS13 RPS19 RPS21 RPS23 RPS25 RPS27A RPS29 RPS3 RPS3A RPS7 RPS9 RRAD RSRC2 RTN4 RUNX1 RYBP S100A10 S100A11 S100A2 SBDS SEMA7A SERPINE1 SF1 SFPQ SHH SIRT1 SKIL SLC14A1 SLC19A2 SLC20A1 SLC25A44 SLC3A2 SLC7A1 SLC7A5 SMAD7 SMCHD1 SMG1 SMURF2 SOD2 SOWAHC SPAG9 SPATS2L SPTBN1 SQSTM1 SRSF10 SRSF5 SRSF6 STMN1 SUB1 SYNCRIP SYNE2 TAGLN2 TES TGIF1 THBS1 TIPARP TJP1 TMEM87A TMSB10 TNFAIP2 TNFAIP3 TNFRSF10B TNFRSF12A TOP1 TPM4 TPR TPT1 TRAF4 TRIB1 TSC22D1 TSC22D2 TSC22D3 TSPO TTC19 TUBB4B TXN UBE2D1 UBE2I UBL3 UGCG USP12 VAPA VCL VGLL3 VMP1 WEE1 YBX1 YBX3 YOD1 YPEL5 YTHDC1 YWHAQ YWHAZ ZFAND5 ZNF331 ZNF486 ZSWIM6
Column: mmc3.xlsx-Sheet1-Unnamed_22

Genes (69): ADAMTSL4 AMD1 APOL1 BCAS1 CCDC80 COG4 COQ7 CSKMT CYB5D2 DDIT4 DHRS2 DNAJB4 DYNC1H1 EGLN3 FAM53C FTL GALM H1-2 H2AC6 H2BC15 HILPDA HSP90AA1 HSPA1B HSPA6 HSPA8 HSPB1 IGF2 IGFBP3 KRT13 KRT5 LMTK1 LYPD6B MAFB MILR1 MRNIP MT-CO2 MT-CO3 MT-CYB MT-ND3 MT1X MTO1 NMRK1 PIK3R3 PLCG2 POLG2 POLR2A PSCA PTCH2 RIC3 RNF213 RNF216 RPL37 S100P SDC1 SDR42E2 SERPINH1 SOX15 SPINK1 SYT8 TCF7 TMEM107 TNNI2 TRIM72 TRIM8 TRNAU1AP TSHZ2 TXNIP UBB WDR74
Column: mmc3.xlsx-Sheet1-Unnamed_23

Paper: PMC13811472
